Paper: PMC12721313
Source: Rummagene, which extracts columns of genes from supplementary tables. Genes are given as human symbols even where the study used another organism, and not in the table's order.

Column: main.nxml-Table_2-Antibody
Genes (5): CD14, CD80, FCGR1A, HLA-DPB1, PTPRC

Column: mmc3.xlsx-ST3a_ISC_ped_Crohns_vs_CTR_DEG-GeneSymbol
Genes (430): ABHD11, ACAA2, ACADS, ACOT11, ACTG1, AGR2, ALDH1A1, ALKBH7, ANPEP, APIP, APOL6, ARGLU1, ARSL, ASCL2, ATP10B, ATP1B1, ATP5MC2, ATP5ME, ATRX, ATXN7L3B, AVPI1, AXDND1, B2M, BACE2, BAZ1A, BDH2, BIN1, BOLA3, BRD1, BRI3, BST2, BTF3, BTG1, BTG2, C12orf57, C1orf35, C2, C9orf78, CA12, CALCOCO2, CALM3, CALR, CAMK2N1, CARD16, CASP1, CAST, CCL20, CCNB1IP1, CCSER2, CD74, CD81, CDKN1A, CDX1, CEACAM5, CEBPD, CFAP68, CHCHD10, CIAO2A, CKB, CLDN2, CLDN3, CLIC1, CLIC6, CLRN3, CMBL, COPB2, COX4I1, COX5A, CRELD2, CSNK2A2, CTDSPL, CTNNB1, CTSZ, CUTA, CXCL1, CXCL2, CXCL3, CXCL5, CYP3A5, DAB2, DDAH2, DMBT1, DNAJB1, DNAJC4, DPEP1, DPM3, DUOX2, DUOXA2, ECI1, EDF1, EDIL3, EFNB2, EGR2, EIF1, EIF3D, EIF3F, EIF3H, EIF3L, EPSTI1, ERAP2, ERRFI1, ESRRA, EXOSC1, EZR, FAAH, FABP1, FAM13A, FAM89B, FAU, FBP1, FBP2, FCGBP, FCGRT, FKBP11, FOXA3, FOXD2, FRAT2, FTH1, FUCA1, G0S2, GAS6, GBP1, GFPT1, GFUS, GGNBP2, GNAS, GPR15LG, GPRC5A, GPX2, GPX4, GUCA2A, H1-0, H1-10, H2AX, HEBP1, HES1, HIGD2A, HLA-A, HLA-B, HLA-C, HLA-DMA, HLA-DPA1, HLA-DPB1, HLA-DQB1, HLA-DRA, HLA-DRB1, HLA-E, HLA-F, HMGCS2, HOXA6, HOXB2, HOXD1, HOXD8, HSBP1L1, HSD11B2, HSP90AA1, HSP90B1, HSPA1A, HSPA1B, HSPB1, HSPH1, ID1, ID2, ID3, IDH2, IER2, IER3, IER5L, IFI27, IFI6, IFITM2, IFITM3, IGBP1, IGFBP4, IRF1, ISCA1, JUN, JUNB, JUND, KDM6B, KIF12, KLF13, KLF2, KLF3, KLF6, KLK1, KRT18, KRT19, KRT8, LCN2, LEFTY1, LGALS3, LGALS4, LLGL2, LMO4, LSM14A, LURAP1L, LY6E, LYZ, LZIC, MAOA, MAP2K6, MARCKSL1, MAZ, MBD2, METRNL, MISP, MLXIP, MPST, MRPL33, MRPL41, MRPL43, MRPS6, MT-ATP8, MT-CYB, MT1E, MT1H, MT1X, MTLN, MUC1, MUC4, NAAA, NACA, NBEAL1, NBL1, NCOA7, NDUFB1, NDUFB3, NDUFS5, NFE2L2, NFKBIA, NFKBIZ, NIFK, NOP53, NOS2, NOVA1, NPDC1, NR2F6, NRARP, NUDT14, OLFM4, ORMDL1, OS9, OSBPL1A, P4HB, PAPSS2, PARP9, PDIA3, PDIA4, PDLIM1, PDXDC1, PHGR1, PHLDA2, PHYH, PIGR, PKDCC, PKP4, PLA2G2A, PLAAT4, PLCB4, PLEKHS1, PLP2, PMF1, PMPCB, POLE4, POLR1G, POLR2L, PPA1, PPIB, PPIC, PPP1R14B, PPP1R1B, PRKAG2, PROM1, PRSS23, PSMA3, PSMB8, PSMB9, PSME1, PSME2, PTPRO, PTTG1IP, RAB11FIP1, RAC1, RACK1, REG1A, REG1B, REG3A, RETNLB, RFLNA, RNASET2, RNF130, ROMO1, RPL10, RPL10A, RPL13, RPL13A, RPL14, RPL15, RPL18, RPL19, RPL23, RPL24, RPL27A, RPL28, RPL29, RPL31, RPL36A, RPL5, RPL6, RPL7, RPL7A, RPL8, RPL9, RPLP0, RPLP2, RPN1, RPS11, RPS12, RPS13, RPS14, RPS16, RPS18, RPS19, RPS2, RPS20, RPS23, RPS24, RPS25, RPS27A, RPS3, RPS3A, RPS4X, RPS4Y1, RPS5, RPS6, RPS8, RPS9, RPSA, RSL1D1, S100A11, S100A14, S100A6, S100P, SAT1, SAT2, SBDS, SDF2L1, SEC61G, SELENBP1, SELENOW, SH2D6, SINHCAF, SIRT7, SKIL, SLBP, SLC25A6, SLC26A2, SLC39A4, SLC3A2, SLIRP, SNRPF, SNRPG, SOD1, SOD3, SORD, SPCS2, SPINK1, SPINK4, SPINT1, SQSTM1, SRPK1, SRRM2, SRSF7, SSNA1, SSR2, STARD10, STAT1, TACC1, TAP1, TAPBP, TCEA1, TCIM, TECR, THRAP3, TIMM10, TINAGL1, TMC5, TMCO4, TMED2, TMED4, TMEM14C, TMEM18, TMEM238, TNFSF10, TOMM20, TPGS2, TPRN, TPT1, TRA2A, TRABD2A, TRAF4, TSTD1, TUBA1A, TUBB4B, TXNIP, UBA52, UBE2I, UBE2L6, UBE2S, UBXN1, UGT2B17, UQCR11, UQCRH, URI1, USP3, USP7, UXT, VEGFB, VKORC1, VSIG2, WFDC2, WNK4, ZBTB7A, ZCRB1, ZFP36L2, ZG16B, ZKSCAN1, ZNF787, ZNG1A

Column: mmc3.xlsx-ST3b_ISC_adult_Crohns_vsCTR_DEG-GeneSymbol
Genes (837): ABCE1, ABCF1, ABHD5, ABLIM1, ACAT1, ACP1, ACSL3, ACSL5, ACTB, ACTR2, ACTR3, ADAR, ADH1C, ADSS2, AGR2, AHNAK, AHSA1, AIFM1, AIMP1, AIMP2, AKAP9, AMD1, AMN, ANKRD22, ANKRD37, ANKRD9, ANP32A, ANXA2, ANXA4, APLP2, APPL1, APRT, AR, ARF3, ARF5, ARGLU1, ARIH2, ARL1, ARL2, ARL4A, ARPC2, ARSL, ASCC3, ASCL2, ASRGL1, ATF3, ATP1A1, ATP1B3, ATP2A2, ATP2A3, ATP2B1, ATP2C2, ATP5F1A, ATP5F1B, ATP5F1D, ATP5MC1, ATP5MC3, ATP5PB, ATP8B1, AURKAIP1, AXDND1, B2M, BASP1, BAX, BBC3, BCAP31, BOLA3, BRI3, BTG1, BUD23, BZW1, CA1, CALM1, CALR, CAMLG, CANT1, CANX, CAP1, CAPZA1, CAPZA2, CAPZB, CAST, CBX5, CCAR1, CCDC14, CCDC167, CCN1, CCT2, CCT3, CCT4, CCT5, CCT6A, CCT7, CCT8, CD164, CD320, CD44, CD46, CD63, CD74, CDC42, CDC42EP5, CDC50B, CDH1, CDX2, CEACAM5, CEBPB, CEBPD, CEMIP2, CENPV, CENPX, CES2, CHCHD1, CHCHD10, CHP1, CHPT1, CISD1, CITED2, CKB, CLDN23, CLDN3, CLDN4, CLINT1, CLTC, CMAS, CMSS1, CNDP2, COMTD1, COPS6, COX14, COX7A2L, CPA6, CPD, CSDE1, CSKMT, CSNK2B, CSTF3, CTNNA1, CTNNB1, CTSS, CUX1, CXCL8, CYCS, CYP20A1, DAB2, DCAF7, DDB1, DDT, DDX1, DDX18, DDX21, DDX24, DDX27, DDX46, DHTKD1, DHX9, DIAPH2, DKC1, DLD, DMAC1, DNAJC10, DNAJC15, DNAJC3, DNAJC7, DNMT1, DSG2, DSP, DUSP1, DYNC1H1, DYNC2I1, EBNA1BP2, EBPL, ECHS1, ECI1, ECPAS, EEA1, EEF1B2, EEF1D, EEF1E1, EHF, EIF1AX, EIF2S2, EIF2S3, EIF3A, EIF3I, EIF3K, EIF3L, EIF3M, EIF4A1, EIF4B, EIF4E2, EIF4EBP1, EIF4G1, EIF4G2, EIF5B, ENO1, ENOSF1, EPCAM, EPPK1, EPRS1, ERGIC3, ERP29, ESRRA, ETFB, EXOC1, FABP5, FAM120A, FAM3B, FAM3D, FAM89B, FBL, FCGBP, FCGRT, FDPS, FEZ2, FH, FKBP3, FKBP5, FNIP2, FOS, FRAT2, FUCA2, FUS, FXYD3, G0S2, G3BP1, GABARAP, GALNT5, GALNT7, GAPDH, GARS1, GART, GATD3, GCSH, GDF15, GFM1, GFPT1, GGCT, GHITM, GIGYF2, GINS2, GNAQ, GNL3, GNL3L, GOLGA4, GOT2, GPATCH4, GPR15LG, GPR160, GRN, GSTM3, GSTO1, GSTP1, GTF3C6, H1-0, H1-10, H2AZ1, H3-3A, HACD3, HADHA, HAPSTR1, HBEGF, HDLBP, HEBP1, HEBP2, HELLS, HES1, HES4, HES6, HIF1A, HINT1, HLA-A, HLA-B, HLA-C, HLA-DRA, HLA-DRB1, HLA-E, HLA-F, HMGA1, HMGB1, HMGCS2, HNRNPA2B1, HNRNPA3, HNRNPC, HNRNPM, HNRNPR, HNRNPU, HOOK1, HOXA13, HOXB2, HOXB4, HOXB8, HSD17B12, HSD17B4, HSP90AA1, HSP90AB1, HSP90B1, HSPA1A, HSPA1B, HSPA4, HSPA5, HSPA8, HSPA9, HSPB1, HSPD1, HSPE1, HSPH1, HUWE1, HYI, IARS1, IARS2, ID3, ID4, IDH2, IDH3G, IDI1, IER2, IER5L, IFI27, IFITM1, IFITM2, IFITM3, IGFBPL1, IMMT, IMP4, IMPDH2, IPO5, IPO7, ISOC2, ITGB1, ITM2B, ITM2C, IVD, JUN, JUNB, JUND, KANSL1, KARS1, KIF12, KIFAP3, KLF2, KLF4, KMT2C, KPNB1, KRT10, KRTCAP2, L1TD1, LAMA3, LAMTOR2, LAP3, LBR, LCN15, LCN2, LDHA, LDHB, LDLR, LGALS3, LGALS3BP, LGALS4, LGR5, LMAN1, LMAN2, LONP2, LRPPRC, LRRC75A, LSM12, LSM7, LYPLA1, LYRM4, LYZ, MANF, MAOA, MAP3K12, MAP7, MARCKSL1, MCM3, MCM4, MCM7, MDN1, ME2, MECOM, MED1, MESP1, METAP2, METRNL, MFN1, MGA, MGST1, MIA3, MICAL3, MIDN, MIF, MOB1A, MORF4L2, MPC2, MPST, MRPL20, MRPL21, MRPL3, MRPL34, MRPS10, MRPS15, MRPS21, MRPS22, MRPS23, MRPS5, MRPS7, MSI2, MT-ATP8, MT-CO3, MT-ND1, MT-ND4L, MT-ND5, MT-ND6, MT1A, MT1M, MTCH2, MTHFD2, MTPN, MUC1, MUC12, MUC4, MUC5B, MYADM, MYO1C, NAA38, NAA50, NAMPT, NANS, NAP1L1, NAP1L4, NAPG, NARS1, NASP, NBEAL1, NBL1, NCOA4, NCOA7, NDUFA13, NDUFA6, NDUFA7, NDUFA9, NDUFAF2, NDUFB2, NDUFB7, NDUFS1, NDUFS2, NDUFS6, NDUFS8, NENF, NFIA, NFIB, NFKBIA, NHP2, NICOL1, NKTR, NME1, NME2, NNT, NOC3L, NOL7, NOL8, NOLC1, NOP53, NOP56, NOP58, NOX1, NPC2, NPM1, NPM3, NQO1, NR3C2, NRARP, NTHL1, NUCLEOLIN, NUDC, NUDT5, NXPE1, ODC1, OLFM4, OPA1, OTUD1, P4HB, PA2G4, PABPC1, PAICS, PAK2, PAPOLA, PAPSS2, PARK7, PARP1, PATJ, PCK1, PCNA, PDE12, PDGFA, PDIA3, PDIA4, PDIA6, PDK4, PEBP1, PGAP1, PGM1, PHB1, PHKB, PHLDA2, PIGR, PIM3, PITX2, PKDCC, PKM, PKP2, PLA2G2A, PLCB4, PLCG2, PLEKHB2, PNPLA2, PNPT1, PNRC1, POLE4, PPA1, PPIB, PPP1CA, PPP1CB, PPP1R14B, PPP1R1B, PPP2R5E, PPP6R3, PRDX2, PRDX4, PRKDC, PRLR, PRMT1, PRPF40A, PRPS2, PRSS23, PRSS3, PSMA2, PSMA4, PSMA7, PSMB1, PSMB4, PSMB6, PSMB7, PSMB8, PSMB9, PSMC5, PSMD1, PSMD11, PSMD2, PSMD7, PSMD8, PSME1, PSME2, PSMG1, PTBP3, PTMS, PTPN11, PTPRO, PUM3, PXMP2, PYCARD, QPRT, RAB10, RAB5C, RAB5IF, RAC1, RAN, RANBP2, RAP1B, RARRES1, RARRES2, RARS1, RASD1, RBM25, RBM3, RCC2, RFC1, RHOA, RHOB, RIF1, RLIM, RNF157, RNF186, ROCK1, ROMO1, RPL13A, RPL15, RPL18A, RPL21, RPL23, RPL27A, RPL3, RPL31, RPL36A, RPL37A, RPL39, RPL4, RPL5, RPL7, RPLP0, RPS10, RPS11, RPS16, RPS20, RPS26, RPS27, RPS3A, RPS4Y1, RPS6, RPS6KA3, RPSA, RRBP1, RRP15, RRP7A, RTCB, RTF1, RTRAF, RUVBL1, RXYLT1, S100A13, S100A6, SAMD5, SATB2, SBNO1, SCFD1, SCN9A, SCO1, SCT, SDCBP, SDHD, SEC11A, SEC13, SEC31A, SEC62, SEPTIN9, SERBP1, SERP1, SERPINB1, SF3B2, SF3B3, SF3B5, SFN, SFT2D2, SFXN4, SH3BGRL3, SHD, SHMT1, SIAE, SIN3A, SINHCAF, SLC12A2, SLC25A3, SLC25A5, SLC25A6, SLC26A2, SLC35E1, SLC38A1, SLC39A4, SLC39A8, SLC44A4, SLIRP, SLTM, SMAD4, SMARCA1, SMARCA2, SMARCA4, SMC1A, SMC2, SMC6, SMDT1, SMG1, SMS, SMU1, SNORC, SNRPB, SNRPC, SNRPD1, SNRPF, SNU13, SOD1, SOD2, SOD3, SON, SOWAHC, SPAG1, SPCS2, SPCS3, SPTBN1, SQOR, SRP72, SRPK1, SRRM1, SRSF3, SRSF9, SSB, SSBP1, SSR1, SSR3, SSR4, SSRP1, ST6GALNAC1, STARD10, STAT1, STAT3, STOML2, SUCLG1, SUCLG2, SUMF2, SUPT16H, SYAP1, SYNCRIP, TAF10, TAF15, TAPBP, TARDBP, TAX1BP1, TBL1XR1, TCEA1, TCERG1, TCF25, TCIM, TFAM, TFF3, TFRC, TGIF1, TGOLN2, THOC6, THRAP3, TIMCC, TIMM13, TIMM8B, TINAG, TINAGL1, TKT, TLE1, TLK1, TLN1, TMBIM6, TMCO1, TMED10, TMEM176A, TMEM183A, TMEM238, TMEM33, TMEM50B, TMOD3, TMPO, TMPRSS4, TMSB4X, TMUB1, TMX1, TNFAIP3, TNFSF10, TOMM5, TOP1, TP53, TP53I13, TPD52, TPI1, TPM1, TPM3, TPM4, TPR, TRA2B, TRAM1, TRAP1, TRAPPC2L, TRAPPC4, TRIM2, TRIOBP, TRUB2, TSC22D1, TSN, TSPAN1, TSPAN6, TSPYL1, TTC1, TTC3, TUBA1A, TUBA1B, TUBB, TUFM, TULP4, TXNDC17, TXNIP, TXNRD1, UBE2G2, UBE2J1, UBE2K, UBQLN1, UBXN4, UCHL3, UFD1, UGT8, UQCRC1, URAD, USO1, USP1, USP10, UTP20, VCL, VCP, VCPIP1, VDAC1, VEGFB, VIL1, VMP1, VPS35, VPS53, VTI1A, WDR43, WDR77, WFDC2, XBP1, XIAP, XPO1, XRCC5, XRCC6, XRN2, YLPM1, YPEL3, YWHAB, YWHAE, YWHAZ, ZBTB11, ZDHHC3, ZFP36, ZFP36L2, ZFP91, ZG16, ZMYM2, ZNF106, ZNF207, ZNF644, ZNF814, ZRANB2

Column: mmc4.xlsx-ISP_signature-Gene
Genes (23): ASS1, CASP1, CCL20, CD74, CEACAM5, CXCL1, DMBT1, DUOX2, DUOXA2, HLA-DMA, HLA-DPA1, HLA-DRA, IFI27, IFITM3, LCN2, MUC1, MUC4, PI3, PLA2G2A, PSMB9, REG1A, REG1B, SPINK1

Column: mmc5.xlsx-All_DA_ALL_source_data-gene
Genes (1856): A2M, AAK1, ABCA8, ABCC3, ABCG2, ABHD17A, ABI3BP, ABRACL, ACAA2, ACAP1, ACAP2, ACE, ACKR1, ACOX1, ACP5, ACTA2, ACTB, ACTG1, ACTG2, ACTN1, ACTN4, ACTR2, ACTR3, ADAM28, ADAMDEC1, ADAMTS1, ADAMTS5, ADD1, ADGRE5, ADGRF5, ADGRG6, ADGRL3, ADGRL4, ADH1B, ADH1C, ADIRF, AEBP1, AFF3, AGPAT2, AGR2, AGR3, AGT, AHI1, AHNAK, AHR, AIF1, AKAP12, AKAP13, AKAP9, AKNA, AKR1C3, ALDH1A1, ALG13, ALKAL2, ALOX5, ALOX5AP, AMD1, AMN, ANK3, ANKRD11, ANKRD12, ANKRD28, ANKRD37, ANKRD44, ANP32B, ANP32E, ANPEP, ANXA1, ANXA2, ANXA4, ANXA5, ANXA6, AOC1, AP1S2, APBB1IP, APLNR, APLP2, APOC1, APOE, APOL6, APP, AQP1, AQP8, ARAP2, AREG, ARGLU1, ARHGAP15, ARHGAP24, ARHGAP29, ARHGAP30, ARHGAP9, ARHGDIB, ARHGEF1, ARID1B, ARID4A, ARID4B, ARID5B, ARIH1, ARL14, ARL4A, ARL4C, ARL5B, ARL6IP1, ARL6IP5, ARLN, ARPC1B, ARPC2, ARPC3, ARPC5, ARRDC3, ASCL2, ASH1L, ASPM, ASPN, ASS1, ATF3, ATF7IP, ATM, ATP1A1, ATP1B1, ATP1B3, ATP2A3, ATP2B1, ATP5F1B, ATP5F1D, ATP5F1E, ATP5IF1, ATP5MC1, ATP5MC2, ATP5MC3, ATP5ME, ATP5MG, ATP5MJ, ATP5MK, ATP5PF, ATP6V1G1, ATP8B1, ATRX, AZGP1, B2M, BACH2, BANK1, BASP1, BATF, BAZ1A, BAZ2B, BBLN, BBX, BCAM, BCAS2, BCAS4, BCL11A, BCL11B, BCL2, BCL2A1, BCLAF1, BDP1, BEST4, BEX3, BGN, BHLHE40, BIRC3, BLOC1S1, BMP4, BMP5, BMPR2, BMX, BOD1L1, BPTF, BRD2, BRI3, BSG, BST2, BTF3, BTG1, BTG2, BTN3A2, C11orf58, C11orf96, C12orf57, C19orf33, C1QA, C1QB, C1QBP, C1QC, C1R, C1S, C1orf162, C1orf21, C2CD4B, C3, CA1, CA12, CA2, CA4, CA7, CACNA1A, CALCRL, CALD1, CALM1, CALM2, CALR, CAMK2N1, CAMK4, CAP1, CAPG, CAPZB, CARD16, CASP1, CASP4, CAST, CAV1, CAV2, CAVIN1, CAVIN2, CAVIN3, CCDC102B, CCDC14, CCDC144A, CCDC50, CCDC59, CCDC68, CCDC69, CCDC80, CCDC85B, CCDC88A, CCL11, CCL13, CCL19, CCL2, CCL20, CCL21, CCL23, CCL3, CCL3L1, CCL4L2, CCL5, CCL8, CCNB1, CCND1, CCND2, CCND3, CCNI, CCNL1, CCR6, CCR7, CCSER2, CD160, CD177, CD1C, CD2, CD22, CD24, CD247, CD27, CD2AP, CD320, CD34, CD36, CD37, CD38, CD3D, CD3E, CD3G, CD40, CD40LG, CD44, CD46, CD48, CD52, CD53, CD55, CD59, CD63, CD69, CD7, CD72, CD74, CD79A, CD79B, CD81, CD83, CD8A, CD8B, CD9, CD93, CD96, CDC37, CDC42, CDC42EP3, CDC42EP5, CDC42SE1, CDC42SE2, CDH1, CDH11, CDH17, CDH19, CDH5, CDHR5, CDK13, CDKN1A, CDKN1B, CDKN1C, CDV3, CDX2, CEACAM1, CEACAM5, CEACAM6, CEACAM7, CEBPB, CEBPD, CELF2, CEMIP2, CENPC, CENPF, CEP350, CES1, CES2, CFD, CFDP1, CFH, CFL1, CFLAR, CGN, CHAT, CHCHD10, CHD1, CHD2, CHD3, CHD4, CHD9, CHGA, CHGB, CHI3L1, CHI3L2, CHL1, CHMP1B, CHORDC1, CHP1, CHP2, CHURC1, CIB1, CIITA, CIRBP, CITED2, CKB, CKLF, CKS2, CLCA1, CLCA4, CLDN3, CLDN4, CLDN5, CLDN7, CLDND1, CLEC10A, CLEC14A, CLEC2B, CLEC2D, CLEC9A, CLIC4, CLK1, CLTB, CLU, CMBL, CMTM6, CNN1, CNN2, CNN3, CNOT6L, CNTRL, COL12A1, COL14A1, COL15A1, COL18A1, COL1A1, COL1A2, COL27A1, COL28A1, COL3A1, COL4A1, COL4A2, COL4A5, COL5A1, COL5A2, COL6A1, COL6A2, COL6A3, COLEC12, COMMD6, COQ7, CORO1A, CORO1B, COTL1, COX4I1, COX4I2, COX5A, COX5B, COX6A1, COX6B1, COX6C, COX7A1, COX7A2, COX7B, COX7C, COX8A, COXFA4, COXFA4L2, COXFA4L3, CP, CPE, CPM, CPVL, CREBRF, CREM, CRIM1, CRIP1, CRIP2, CRISPLD2, CRTAM, CRYAB, CRYBA2, CRYBG3, CSF1, CSF2, CSK, CSKMT, CSRNP1, CSRP2, CST3, CST7, CSTB, CTLA4, CTNNA1, CTNNAL1, CTNNB1, CTSA, CTSB, CTSC, CTSD, CTSH, CTSK, CTSS, CTSW, CTSZ, CWF19L2, CXCL1, CXCL10, CXCL12, CXCL13, CXCL14, CXCL2, CXCL3, CXCL8, CXCL9, CXCR4, CYBA, CYBB, CYC1, CYCS, CYGB, CYLD, CYP20A1, CYSTM1, CYTIP, CYYR1, DBI, DCN, DDHD1, DDIT3, DDIT4, DDR2, DDX17, DDX18, DDX21, DDX24, DDX3X, DDX46, DDX5, DDX6, DEK, DEPP1, DERL3, DES, DHRS11, DHRS9, DHX36, DIAPH2, DKK3, DMBT1, DMKN, DNAJA1, DNAJB1, DNAJB4, DNAJB6, DNAJB9, DNAJC8, DNASE1L3, DNMT1, DOCK10, DOCK8, DPYSL2, DRAP1, DSC2, DSG2, DSP, DST, DSTN, DUOX2, DUOXA2, DUSP1, DUSP2, DUSP5, DUSP6, DUT, DYNLL1, EAF2, EBF1, ECE1, EDIL3, EDN1, EDNRA, EDNRB, EEF1A1, EEF1B2, EEF1D, EEIG1, EFHD2, EFNB2, EGFL7, EGR1, EGR3, EGR4, EHD4, EID1, EIF1, EIF1B, EIF3E, EIF3H, EIF4A1, EIF4A2, EIF4A3, EIF4G2, EIF5B, ELF1, ELF3, ELK3, ELOB, EMB, EMCN, EMILIN1, EML4, EMP1, EMP2, EMP3, ENG, ENHO, ENO1, ENPP2, ENTPD1, EPAS1, EPB41, EPB41L2, EPC1, EPCAM, EPS8, ERBIN, EREG, ERICH1, ERN1, ESAM, ETHE1, ETNK1, ETS1, ETS2, EVA1B, EVI2A, EVI2B, EVL, EZR, F2R, F3, FABP1, FABP4, FABP5, FAM107A, FAM107B, FAM133B, FAM13C, FAM162A, FAM167B, FAM3D, FAM53C, FAU, FBLN1, FBLN2, FCER1G, FCER2, FCGBP, FCGRT, FCHSD2, FCMR, FCN1, FCRL1, FCRL3, FCRL5, FERMT2, FEV, FGFR1OP2, FGL2, FHL1, FILIP1L, FKBP11, FKBP1A, FLNA, FLNB, FLT1, FN1, FNBP1, FNBP4, FNDC3B, FOS, FOSB, FOSL2, FOXF1, FOXP1, FRYL, FRZB, FSTL1, FTH1, FTL, FUS, FXR1, FXYD1, FXYD3, FXYD5, FYB1, FYN, G0S2, G3BP2, GABARAPL1, GADD45A, GADD45B, GADD45G, GAPDH, GAPT, GAS7, GATA3, GBP1, GBP2, GBP4, GBP5, GCC2, GCG, GCNT3, GDF15, GEM, GGT5, GIMAP1, GIMAP4, GIMAP7, GJA1, GLIPR1, GLS, GLUL, GMFG, GNA11, GNAI2, GNG11, GNG13, GNG2, GNLY, GOLGA4, GOLGB1, GOLIM4, GOLM1, GPA33, GPBP1, GPCPD1, GPM6B, GPNMB, GPR15LG, GPR171, GPR174, GPR18, GPR183, GPR65, GPSM3, GPX2, GPX3, GRB2, GRN, GSN, GSTP1, GTF2B, GTF2I, GUCA2A, GUCA2B, GYPC, GZMA, GZMB, GZMH, GZMK, GZMM, HAND2, HAPLN1, HBEGF, HCK, HCLS1, HCST, HEG1, HERPUD1, HES1, HES4, HES6, HEXIM1, HHEX, HHIP, HIF1A, HIGD1A, HIGD1B, HINT1, HLA-A, HLA-B, HLA-C, HLA-DMA, HLA-DMB, HLA-DPA1, HLA-DPB1, HLA-DQA1, HLA-DQB1, HLA-DRA, HLA-DRB1, HLA-DRB5, HLA-E, HLA-F, HMGB1, HMGB2, HMGCS2, HMGN1, HMGN2, HNRNPA1, HNRNPA2B1, HNRNPA3, HNRNPAB, HNRNPD, HNRNPDL, HNRNPH1, HNRNPU, HNRNPUL1, HOPX, HP1BP3, HPGD, HPGDS, HSD11B2, HSD17B2, HSP90AA1, HSP90AB1, HSP90B1, HSPA1A, HSPA1B, HSPA5, HSPA6, HSPA8, HSPB1, HSPD1, HSPE1, HSPG2, HSPH1, HTR3E, HTRA1, HVCN1, ICAM1, ICAM2, ICAM3, ICOS, ID1, ID2, ID3, ID4, IDI1, IDO1, IDS, IER2, IER3, IER5, IER5L, IFI16, IFI27, IFI27L2, IFI30, IFI6, IFIT2, IFITM2, IFITM3, IFNG, IFRD1, IGFBP2, IGFBP3, IGFBP4, IGFBP5, IGFBP6, IGFBP7, IGLL5, IGSF6, IKZF1, IKZF3, IL16, IL17A, IL1B, IL1R1, IL22, IL2RB, IL2RG, IL32, IL33, IL4R, IL6ST, IL7R, INPP5D, INSR, INTS6, IQGAP1, IQGAP2, IRAG1, IRAG2, IRF1, IRF2BP2, IRF4, IRF8, ISG15, ISG20, ITGA1, ITGA4, ITGA6, ITGAL, ITGB1, ITGB2, ITIH5, ITLN1, ITM2A, ITM2B, ITM2C, ITPR1, ITPR2, ITSN2, IVNS1ABP, JAK1, JAM2, JAML, JCHAIN, JMJD1C, JOSD1, JPT1, JUN, JUNB, JUND, JUP, KANSL1, KAT6A, KAT6B, KCTD12, KDM5A, KDM5B, KDM6B, KDR, KIF2A, KLF2, KLF3, KLF4, KLF5, KLF6, KLRB1, KLRC1, KLRC2, KLRD1, KMT2A, KMT2C, KMT2E, KPNA2, KRR1, KRT18, KRT19, KRT20, KRT8, KTN1, L1CAM, L1TD1, LAMA4, LAMB1, LAMC1, LAPTM4A, LAPTM5, LAT, LAT2, LBH, LCK, LCN15, LCN2, LCP1, LCP2, LDB2, LDHA, LDHB, LDLRAD4, LEFTY1, LEPROT, LEPROTL1, LGALS1, LGALS2, LGALS3, LGALS3BP, LGALS4, LGI4, LHFPL6, LIFR, LIMA1, LIMCH1, LIMD2, LIMS1, LITAF, LLGL2, LMNA, LMO2, LMO4, LMO7, LMOD1, LNPEP, LPIN2, LPP, LRP1, LRRC75A, LRRFIP1, LSP1, LST1, LTB, LTBP4, LUC7L3, LUM, LY6E, LY86, LY9, LYAR, LYL1, LYN, LYPD8, LYST, LYZ, MACF1, MADCAM1, MAF, MAFB, MAFF, MAL, MALL, MAML2, MAOA, MAP1B, MAP1LC3A, MAP1LC3B, MAP3K1, MAP3K2, MAP4, MAP4K4, MAPRE2, MARCKS, MARCKSL1, MAT2A, MATK, MATN2, MBNL1, MBP, MCAM, MCL1, MDFIC, MDK, MDM4, MEF2A, MEF2C, METAP2, MFAP4, MFGE8, MGAT4A, MGAT5, MGLL, MGP, MGST1, MGST3, MIDN, MIS18BP1, MISP, MKI67, MLEC, MLLT6, MMP1, MMP11, MMP12, MMP2, MMRN2, MNDA, MORF4L1, MPEG1, MPHOSPH8, MPST, MPZ, MRPL12, MRTFB, MS4A1, MS4A12, MS4A2, MS4A6A, MS4A7, MSN, MT1E, MT1F, MT1G, MT1H, MT1M, MT1X, MT2A, MUC1, MUC12, MUC13, MUC2, MUC4, MVP, MXD1, MXI1, MXRA5, MXRA8, MYADM, MYBL1, MYCBP2, MYH11, MYH14, MYH9, MYL12A, MYL12B, MYL6, MYL9, MYLIP, MYLK, MYO15B, MZB1, N4BP2L2, NABP1, NACA, NAMPT, NAP1L1, NAP1L4, NASP, NBL1, NCAM1, NCF1, NCOA3, NCOA7, NCOR1, NDRG1, NDUFA1, NDUFB2, NDUFB7, NDUFS5, NEGR1, NEIL1, NES, NEU1, NEUROD1, NEXN, NFAT5, NFIA, NFIB, NFKBIA, NFKBID, NFKBIZ, NHERF1, NHERF2, NICOL1, NID1, NIN, NIPBL, NKG7, NKTR, NKX2-3, NLGN4X, NNMT, NOP53, NOTCH3, NOTCH4, NOVA1, NPC2, NPDC1, NPM1, NPNT, NR2F1, NR2F2, NR3C1, NR4A1, NR4A2, NR4A3, NRARP, NRG1, NRP1, NRXN1, NSA2, NSD3, NSG1, NSMCE3, NSRP1, NSUN6, NTM, NUAK1, NUB1, NUCB2, NUCKS1, NUCLEOLIN, NUDT4, NUFIP2, NUPR1, OAZ1, ODC1, ODF2L, OFD1, OGA, OGT, OLFM4, OPTN, ORAI2, OSBPL8, OSTF1, OTOP2, OTUD1, OXNAD1, P2RY10, P2RY13, PABPC1, PABPC4, PAG1, PAIP2, PAK2, PALLD, PALMD, PAPPA, PAPSS2, PARP1, PARP14, PARP8, PASK, PAX5, PAXX, PBXIP1, PCDH17, PCDH18, PCDH7, PCDH9, PCF11, PCK1, PCLAF, PCM1, PCMTD1, PCNX4, PCOLCE, PCSK1, PCSK1N, PCSK7, PDCD4, PDCD6IP, PDE4B, PDE4D, PDE7A, PDGFD, PDGFRA, PDGFRB, PDIA4, PDK1, PDK4, PDLIM1, PDLIM3, PEBP1, PECAM1, PFDN5, PFN1, PHACTR1, PHACTR2, PHF14, PHF20, PHF20L1, PHF3, PHGR1, PHIP, PHLDA1, PHLDA2, PI3, PIGR, PIK3IP1, PIK3R1, PIM2, PIM3, PIP4K2A, PITX1, PKIB, PKIG, PKM, PLA2G2A, PLAC8, PLAC9, PLAT, PLAUR, PLCB1, PLCG2, PLEC, PLEK, PLEKHH2, PLEKHO1, PLIN2, PLK2, PLP1, PLPP1, PLPP3, PLS1, PLVAP, PMAIP1, PMEPA1, PMP22, PNISR, PNN, PNP, PNRC1, PODXL, POLR1F, POLR2A, POSTN, POU2AF1, POU2F2, POU2F3, PPA1, PPDPF, PPIA, PPIG, PPM1K, PPP1CB, PPP1R10, PPP1R12A, PPP1R14A, PPP1R14B, PPP1R15A, PPP1R15B, PPP1R18, PPP1R1B, PPP1R2, PPP2R5C, PPP4R3A, PRAP1, PRDM1, PRDM2, PRDX1, PRDX2, PRDX5, PRDX6, PREX2, PRKAR1A, PRKCB, PRKCH, PRKDC, PRMT2, PRMT9, PRNP, PROCR, PRP4K, PRPF38B, PRR13, PRRC2B, PRRC2C, PRSS2, PRSS23, PRSS3, PRSS8, PRXL2A, PSAP, PSIP1, PSMB9, PSME1, PSME2, PSTPIP2, PTCH1, PTCH2, PTEN, PTGDS, PTGER4, PTGS2, PTMA, PTMS, PTN, PTPN18, PTPN22, PTPN6, PTPN7, PTPRB, PTPRC, PTPRE, PTTG1, PTTG1IP, PTX3, PURA, PXDN, PYCARD, PYY, QKI, RAB11FIP1, RAB8B, RAC1, RAC2, RAD21, RALGAPA1, RALGPS2, RAMP2, RAMP3, RAN, RANBP2, RAP1A, RAP1B, RARRES2, RASA2, RASD1, RASGEF1B, RASGRP1, RASGRP2, RASSF6, RB1CC1, RBBP6, RBL2, RBM25, RBM38, RBM39, RBM47, RBM6, RBMS1, RBMS3, RBMX, RBP1, RBP5, RBP7, RBPJ, RBPMS, RCAN2, RCAN3, RCSD1, RDX, REG1A, REG1B, REG4, REL, RERE, RETNLB, REV3L, RFLNB, RFTN1, RGCC, RGS1, RGS10, RGS13, RGS16, RGS19, RGS2, RGS5, RHOB, RHOC, RHOF, RHOH, RIF1, RILPL2, RIOK3, RIPOR2, RNASE1, RNASET2, RND3, RNF186, RNF19A, RNF213, RNMT, ROCK1, ROMO1, RORA, RPL10, RPL10A, RPL11, RPL12, RPL13, RPL13A, RPL14, RPL15, RPL17, RPL18, RPL18A, RPL19, RPL21, RPL22, RPL22L1, RPL23, RPL23A, RPL26, RPL27, RPL27A, RPL28, RPL29, RPL3, RPL30, RPL31, RPL32, RPL34, RPL35, RPL35A, RPL36, RPL36A, RPL37, RPL37A, RPL38, RPL39, RPL4, RPL41, RPL5, RPL6, RPL7, RPL7A, RPL8, RPL9, RPLP0, RPLP1, RPLP2, RPS10, RPS11, RPS12, RPS13, RPS14, RPS15, RPS15A, RPS16, RPS17, RPS18, RPS19, RPS2, RPS20, RPS21, RPS23, RPS24, RPS25, RPS26, RPS27, RPS27A, RPS27L, RPS28, RPS29, RPS3, RPS3A, RPS4X, RPS5, RPS6, RPS7, RPS8, RPS9, RPSA, RRAD, RRBP1, RSF1, RSRC2, RSRP1, RTF1, RTN4, RUNX1, RUNX3, S100A10, S100A11, S100A13, S100A14, S100A16, S100A4, S100A6, S100A8, S100A9, S100B, S100P, SAMD9, SAMD9L, SAMHD1, SAMSN1, SARAF, SAT1, SCAF11, SCARA5, SCG2, SCG5, SCGN, SCN7A, SCT, SDC2, SDCBP, SDCBP2, SDF2L1, SEC11C, SEC14L1, SEC61B, SEC62, SEL1L3, SELE, SELENBP1, SELENOK, SELENOM, SELENOP, SELENOW, SELL, SEMA3G, SEMA4D, SERBP1, SERF2, SERINC1, SERINC2, SERPINA1, SERPINB1, SERPINB6, SERPINB9, SERPINF1, SERPING1, SERTAD1, SESN3, SET, SETX, SF1, SF3B1, SFN, SFPQ, SFRP1, SGK1, SH2D1A, SH2D6, SH2D7, SH3BGRL, SH3BGRL3, SH3BP5, SH3KBP1, SHPRH, SKAP1, SKAP2, SKIL, SLA, SLAMF7, SLC12A2, SLC14A1, SLC20A1, SLC25A37, SLC25A5, SLC26A2, SLC26A3, SLC2A3, SLC37A2, SLC38A1, SLC38A11, SLC38A2, SLC44A4, SLC51B, SLC5A3, SLC9A3, SLCO2A1, SLFN5, SLITRK6, SLTM, SMAD7, SMAP2, SMARCA2, SMARCA5, SMC4, SMCHD1, SMG1, SMIM14, SMIM22, SMOC2, SNX2, SNX3, SOCS1, SOCS3, SOD2, SOD3, SON, SOX10, SOX18, SOX4, SOX6, SP100, SP110, SP140, SP140L, SPAG9, SPARC, SPARCL1, SPATS2L, SPCS3, SPEN, SPIB, SPINK1, SPINK4, SPINT2, SPOCK2, SPP1, SPRY1, SPTAN1, SPTBN1, SQOR, SQSTM1, SRGN, SRI, SRRM1, SRRM2, SRSF10, SRSF11, SRSF2, SRSF3, SRSF5, SRSF7, SSR4, ST14, ST8SIA4, STARD10, STAT1, STAT3, STC1, STEAP4, STIM2, STK17A, STK17B, STK4, STMN1, STMN2, STOM, STX7, SUCLG1, SULF1, SULT1B1, SUN2, SWAP70, SYNE1, SYNE2, SYNPO, SYNPO2, SYNRG, SYPL1, SYTL3, TACC1, TAF1D, TAF7, TAGAP, TAGLN, TAGLN2, TANK, TAPBP, TASL, TAX1BP1, TBC1D10C, TBX2, TCEA1, TCEAL4, TCF21, TCF4, TCF7, TCF7L2, TCIM, TCL1A, TDP2, TENT5C, TERF2IP, TFF1, TFF3, TFPI, TFRC, TGFB1, TGFBI, TGFBR2, TGM2, TGOLN2, THBS1, THY1, TIGIT, TIMP1, TIMP2, TIMP3, TIPARP, TJP1, TLE4, TLN1, TM4SF1, TM4SF18, TMEM100, TMEM107, TMEM119, TMEM123, TMEM141, TMEM154, TMEM176A, TMEM176B, TMEM238, TMEM243, TMEM54, TMEM88, TMF1, TMIGD2, TMOD3, TMPO, TMSB10, TMSB4X, TMT1A, TMX4, TNC, TNF, TNFAIP2, TNFAIP3, TNFAIP8, TNFRSF13B, TNFRSF13C, TNFRSF17, TNFRSF18, TNFRSF1B, TNFRSF4, TNFRSF9, TNFSF10, TNFSF13B, TNRC6B, TOB1, TOMM7, TOP2A, TP53INP1, TPH1, TPI1, TPM1, TPM2, TPM3, TPM4, TPR, TPT1, TRA2A, TRA2B, TRAF3IP3, TRAF5, TRIB1, TRIM22, TRIM31, TRIM38, TRIM44, TRIM56, TRIP11, TRMT112, TRPA1, TRPM5, TSC22D1, TSC22D3, TSHZ2, TSPAN1, TSPAN11, TSPAN33, TSPAN8, TSPO, TSPYL2, TST, TTC14, TTC3, TTN, TTR, TUBA1A, TUBA1B, TUBA1C, TUBA4A, TUBB, TUBB4B, TUT4, TXN, TXNDC17, TXNIP, TYMP, TYROBP, U2SURP, UACA, UBA52, UBALD2, UBB, UBC, UBE2C, UBE2J1, UBE2S, UBXN1, UCN3, UCP2, UGCG, UGP2, UGT2B17, UPF2, UQCR10, UQCRC1, UQCRH, UQCRQ, USP15, USP34, USP8, UTRN, VAMP2, VAMP5, VAMP8, VCAM1, VCAN, VEGFA, VIM, VMP1, VPREB3, VPS13C, VPS37B, VSTM2A, VWA1, VWF, WAS, WASF2, WDR74, WIPF1, WNK1, WSB1, WWTR1, XAF1, XBP1, XCL1, XCL2, XKR4, YBX1, YBX3, YME1L1, YPEL3, YPEL5, YTHDC1, YWHAB, YWHAZ, ZBTB1, ZBTB10, ZBTB20, ZBTB38, ZC3H13, ZC3HAV1, ZCCHC7, ZEB1, ZEB2, ZFAND2A, ZFAND5, ZFHX3, ZFP36, ZFP36L1, ZFP36L2, ZG16, ZNF106, ZNF217, ZNF292, ZNF331, ZNF638, ZNF791, ZRANB2
